Paper: PMC9307320 (part 2 of 25)
Source: Rummagene, which extracts columns of genes from supplementary tables. Genes are given as human symbols even where the study used another organism, and not in the table's order.

Column: si_table_6_ddac043.xlsx-Bcell-gene
Caption: (n = 10) and neovascular AMD (n = 2) donors across all cell populations (**Supplementary Material, Table S6**)  Click here for additional data file
Genes (754): AACS, AAK1, ABHD3, ACADVL, ACBD3, ACTB, ACTG1, ADGRE5, AFF4, AHNAK, AK2, AKAP17A, AKAP9, ANAPC16, ANKLE2, ANKRD11, ANKRD12, ANKRD28, ANKRD36, ANKRD37, ANXA11, ANXA2, AQP3, AREG, ARF1, ARF4, ARF6, ARGLU1, ARHGAP5, ARID3A, ARID4B, ARID5B, ARMCX3, ARPC2, ARPC3, ARSA, ASXL1, ATF3, ATF4, ATP1B1, ATP5F1D, ATP5F1E, ATP5IF1, ATP5MC2, ATP5ME, ATP5MG, ATP5MK, ATP5PF, ATP6V0B, ATP6V0E1, ATP6V1G1, ATRX, B2M, B4GALT1, BACH1, BAG3, BASP1, BCAS2, BCL2, BCL2L11, BHLHE40, BHLHE41, BIRC3, BIRC6, BLNK, BOD1L1, BRD2, BST2, BTF3, BTG1, BTG2, BTN3A1, BZW1, C12orf57, CACYBP, CALM1, CALM2, CALR, CANX, CAST, CBX6, CCDC88A, CCL3, CCL4, CCNI, CCNL1, CCR7, CD27, CD38, CD44, CD48, CD55, CD63, CD69, CD74, CD79A, CDKN1A, CDKN1B, CDV3, CEBPB, CENPC, CFL1, CFLAR, CGAS, CHCHD10, CHCHD2, CHD1, CHD2, CHORDC1, CIRBP, CITED2, CLIC1, CLINT1, CLIP1, CLK1, CLK3, CLPTM1L, COBLL1, COPE, COX4I1, COX5A, COX5B, COX6A1, COX6B1, COX6C, COX7A2, COX7C, COX8A, COXFA4, CPEB4, CREB3L2, CRELD2, CREM, CRIM1, CSDE1, CTSH, CTSS, CTSZ, CUTA, CXCR4, CYBA, CYCS, CYLD, CYTIP, DAD1, DAPP1, DDIT3, DDIT4, DDOST, DDX17, DDX21, DDX24, DDX3X, DDX5, DEDD2, DENND1B, DERL3, DMAC2L, DNAAF1, DNAJA1, DNAJB1, DNAJB4, DNAJB6, DNAJB9, DNAJC1, DNAJC3, DPP7, DSTN, DUSP1, DUSP2, DUSP5, DYNC1H1, DYNLL1, EDF1, EEF1A1, EEF1B2, EEF1D, EEF2, EGR1, EHMT1, EIF1, EIF1AX, EIF2AK4, EIF2S2, EIF3A, EIF3K, EIF4A2, EIF4A3, EIF4B, EIF4G2, EIF5, EIF5A, EIF5B, ELF1, ELL2, ELOB, EMP3, ENTR1, EPC1, ERGIC3, ERLEC1, ERN1, ERO1B, ERP29, EZR, FAM107B, FAM133B, FAM13A, FAM53C, FAU, FBXW7, FCRL5, FKBP11, FKBP2, FKBP4, FNBP1, FNDC3A, FOS, FOSB, FOXP1, FTH1, FTL, FUS, G0S2, GADD45A, GADD45B, GAPDH, GLA, GLRX, GLS, GNAS, GNL3, GOLGA4, GOLGA8A, GOLGB1, GPBP1, GPX4, GRB2, GSTP1, GUK1, H1-10, H1-2, H2AC6, H2AX, H2AZ1, H3-3A, H3-3B, H4C3, HDLBP, HERPUD1, HEXIM1, HINT1, HIPK2, HLA-A, HLA-B, HLA-C, HLA-DPA1, HLA-DRA, HLA-DRB1, HLA-E, HM13, HMGB1, HMGN1, HMGN2, HNRNPA1, HNRNPA2B1, HNRNPA3, HNRNPAB, HNRNPC, HNRNPDL, HNRNPH1, HNRNPK, HNRNPU, HNRNPUL1, HSP90AA1, HSP90AB1, HSP90B1, HSPA1A, HSPA1B, HSPA1L, HSPA5, HSPA6, HSPA8, HSPB1, HSPD1, HSPE1, HSPH1, ICAM3, IDH2, IER2, IER3, IER5, IFRD1, IGLL5, IKZF1, IL2RG, IL6R, INSIG1, INTS6, IRF1, IRF4, ISCU, ISG20, ITM2B, ITM2C, JCHAIN, JMJD1C, JMY, JSRP1, JTB, JUN, JUNB, JUND, KANSL1, KDELR1, KDELR2, KDM5A, KLF2, KLF3, KLF6, KMT2E, KRT10, KRTCAP2, KTN1, LAPTM5, LARP1B, LGALS1, LMAN1, LMAN2, LMBR1L, LMF1, LMNA, LRPAP1, LRRK2, LUC7L3, LY9, MAGOH, MANF, MAP1LC3B, MAP2K3, MARCHF6, MARCKS, MBD2, MCL1, MDM2, MEF2C, MGP, MIDN, MIF, MKNK2, MORF4L1, MRPL18, MRPS6, MT-ATP6, MT-CO1, MT-CO2, MT-CO3, MT-CYB, MT-ND1, MT-ND2, MT-ND3, MT-ND4, MT-ND4L, MT-ND5, MTDH, MXD1, MYDGF, MYL6, MYO5A, MZB1, MZT2B, N4BP2L2, NABP1, NACA, NAMPT, NAP1L1, NCOA3, NDUFA1, NDUFA3, NDUFB11, NDUFB4, NEMF, NEU1, NFKB1, NFKBIA, NKTR, NOP53, NOP58, NPC2, NPM1, NR2C1, NR4A1, NR4A2, NSA2, NSD3, NUCB2, NUCLEOLIN, NUDC, NUFIP2, OAZ1, ODC1, OGT, OS9, OST4, OSTC, OTUD1, P2RX1, P4HB, PABPC1, PABPC4, PARK7, PCBP2, PDE4B, PDIA3, PDIA4, PDIA6, PEBP1, PELI1, PFDN5, PFN1, PGM3, PHACTR1, PHPT1, PIK3R1, PIM2, PIM3, PLAUR, PLCG2, PLK3, PLPP5, PNISR, PNP, PNRC1, POLR2L, POU2AF1, PPDPF, PPIA, PPIB, PPP1R10, PPP1R15A, PPP1R15B, PPP1R2, PRDM1, PRDM2, PRDX1, PRDX2, PRDX4, PRDX5, PRELID1, PRP4K, PRRC2C, PSAP, PSMA7, PSMB1, PSME1, PTCH2, PTGES3, PTMA, PTPN1, RAB11FIP1, RAB30, RABAC1, RACK1, RALGPS2, RAP1B, RAPGEF1, RBM23, RBM25, RBM3, RBM33, RBM39, RBM5, RBM6, RECQL, REEP5, REL, RELB, REX1BD, RGCC, RGS1, RGS2, RHOA, RHOB, RHOH, RIF1, RNASET2, ROMO1, RPL10, RPL10A, RPL11, RPL12, RPL13, RPL13A, RPL14, RPL15, RPL17, RPL18, RPL18A, RPL19, RPL21, RPL22, RPL22L1, RPL23, RPL23A, RPL24, RPL26, RPL27, RPL27A, RPL28, RPL29, RPL3, RPL30, RPL31, RPL32, RPL34, RPL35, RPL35A, RPL36, RPL36A, RPL36AL, RPL37, RPL37A, RPL38, RPL39, RPL4, RPL41, RPL5, RPL6, RPL7, RPL7A, RPL8, RPL9, RPLP0, RPLP1, RPLP2, RPN2, RPS10, RPS11, RPS12, RPS13, RPS14, RPS15, RPS15A, RPS16, RPS17, RPS18, RPS19, RPS2, RPS20, RPS21, RPS23, RPS24, RPS25, RPS26, RPS27, RPS27A, RPS27L, RPS28, RPS29, RPS3, RPS3A, RPS4X, RPS5, RPS6, RPS7, RPS8, RPS9, RPSA, RRAD, RRBP1, RSRC2, RSRP1, S100A4, S100A6, SAFB2, SAMSN1, SAP18, SAR1B, SARAF, SAT1, SDC1, SDF2L1, SDR42E2, SEC11C, SEC14L1, SEC31A, SEC61A1, SEC61B, SEC61G, SEC62, SEL1L, SEL1L3, SELENOK, SELENOM, SELENOS, SELENOT, SEMA4A, SERBP1, SERF2, SERP1, SERPINB9, SERPINH1, SERTAD1, SET, SF3B1, SFPQ, SKP1, SLAMF7, SLC17A9, SLC25A3, SLC25A6, SLC35E1, SLC38A2, SLC3A2, SLC44A1, SLC5A3, SMAP2, SMCHD1, SMDT1, SNU13, SOCS3, SOD1, SON, SPAG4, SPAG9, SPCS1, SPCS2, SPCS3, SPPL2B, SQSTM1, SREK1, SRGN, SRP14, SRP19, SRPRA, SRRM2, SRSF11, SRSF2, SRSF3, SRSF5, SRSF7, SRSF9, SSR2, SSR3, SSR4, ST13, ST6GAL1, ST8SIA4, STAG2, STAP1, STIP1, STK4, SUB1, SYAP1, SYNE2, SYTL3, TAF1D, TAGAP, TANK, TAPBP, TASL, TCEA1, TCF25, TCF4, TCP1, TENT5C, TGFB1, TIMP1, TMA7, TMBIM6, TMED10, TMED2, TMED9, TMEM156, TMEM208, TMEM258, TMEM59, TMF1, TMSB10, TMSB4X, TNFAIP3, TNFRSF13B, TNFRSF18, TOMM7, TOP1, TOR3A, TP53INP1, TPD52, TPI1, TPM3, TPM4, TPT1, TRA2A, TRA2B, TRAM1, TRIB1, TRMT112, TSC22D3, TSPYL2, TTC3, TTR, TUBA1B, TUBA4A, TUBB2A, TUBB4B, TXN, TXNDC11, TXNIP, TYMP, UAP1, UBA52, UBALD2, UBB, UBC, UBE2B, UBE2D3, UBE2H, UBE2J1, UBE2S, UBL5, UBXN4, UFM1, UPF2, UQCR11, UQCRB, UQCRH, UQCRQ, USP16, USP48, USP8, VAPA, VIM, VMP1, VOPP1, WARS1, WDR74, WSB1, XBP1, XRRA1, YBX1, YPEL5, YWHAE, YWHAZ, ZBTB10, ZBTB20, ZFAND2A, ZFP36, ZFP36L1, ZFP36L2, ZMYND8, ZNF165, ZNF331, ZNF555, ZRANB2

Column: si_table_6_ddac043.xlsx-Bcell-ensembl_id
Caption: (n = 10) and neovascular AMD (n = 2) donors across all cell populations (**Supplementary Material, Table S6**)  Click here for additional data file
Genes (745): AACS, AAK1, ABHD3, ACADVL, ACBD3, ACTB, ACTG1, ADGRE5, AFF4, AHNAK, AK2, AKAP17A, AKAP9, ANAPC16, ANKLE2, ANKRD11, ANKRD12, ANKRD28, ANKRD36, ANKRD37, ANXA11, ANXA2, AQP3, AREG, ARF1, ARF4, ARF6, ARGLU1, ARHGAP5, ARID3A, ARID4B, ARID5B, ARMCX3, ARPC2, ARPC3, ARSA, ASXL1, ATF3, ATF4, ATP1B1, ATP5F1D, ATP5F1E, ATP5IF1, ATP5MC2, ATP5ME, ATP5MG, ATP5MK, ATP5PF, ATP6V0B, ATP6V0E1, ATP6V1G1, ATRX, B2M, B4GALT1, BACH1, BAG3, BASP1, BCAS2, BCL2, BCL2L11, BHLHE40, BHLHE41, BIRC3, BIRC6, BLNK, BOD1L1, BRD2, BST2, BTF3, BTG1, BTG2, BTN3A1, BZW1, C12orf57, CACYBP, CALM1, CALM2, CALR, CANX, CAST, CBX6, CCDC88A, CCL3, CCL4, CCNI, CCNL1, CCR7, CD27, CD38, CD44, CD48, CD55, CD63, CD69, CD74, CD79A, CDKN1A, CDKN1B, CDV3, CEBPB, CENPC, CFL1, CFLAR, CGAS, CHCHD10, CHCHD2, CHD1, CHD2, CHORDC1, CIRBP, CITED2, CLIC1, CLINT1, CLIP1, CLK1, CLK3, CLPTM1L, COBLL1, COPE, COX4I1, COX5A, COX5B, COX6A1, COX6B1, COX6C, COX7A2, COX7C, COX8A, COXFA4, CPEB4, CREB3L2, CRELD2, CREM, CRIM1, CSDE1, CTSH, CTSS, CTSZ, CUTA, CXCR4, CYBA, CYCS, CYLD, CYTIP, DAD1, DAPP1, DDIT3, DDIT4, DDOST, DDX17, DDX21, DDX24, DDX3X, DDX5, DEDD2, DENND1B, DERL3, DMAC2L, DNAAF1, DNAJA1, DNAJB1, DNAJB4, DNAJB6, DNAJB9, DNAJC1, DNAJC3, DPP7, DSTN, DUSP1, DUSP2, DUSP5, DYNC1H1, DYNLL1, EDF1, EEF1A1, EEF1B2, EEF1D, EEF2, EGR1, EHMT1, EIF1, EIF1AX, EIF2AK4, EIF2S2, EIF3A, EIF3K, EIF4A2, EIF4A3, EIF4B, EIF4G2, EIF5, EIF5A, EIF5B, ELF1, ELL2, ELOB, EMP3, ENTR1, EPC1, ERGIC3, ERLEC1, ERN1, ERO1B, ERP29, EZR, FAM107B, FAM133B, FAM13A, FAM53C, FAU, FBXW7, FCRL5, FKBP11, FKBP2, FKBP4, FNBP1, FNDC3A, FOS, FOSB, FOXP1, FTH1, FTL, FUS, G0S2, GADD45A, GADD45B, GAPDH, GLA, GLRX, GLS, GNAS, GNL3, GOLGA4, GOLGA8A, GOLGB1, GPBP1, GPX4, GRB2, GSTP1, GUK1, H1-10, H1-2, H2AC6, H2AX, H2AZ1, H2BC4, H2BC8, H3-3A, H3-3B, H4C3, HDLBP, HERPUD1, HEXIM1, HINT1, HIPK2, HLA-A, HLA-B, HLA-C, HLA-DPA1, HLA-DRA, HLA-DRB1, HLA-E, HM13, HMGB1, HMGN1, HMGN2, HNRNPA1, HNRNPA2B1, HNRNPA3, HNRNPAB, HNRNPC, HNRNPDL, HNRNPH1, HNRNPK, HNRNPU, HNRNPUL1, HSP90AA1, HSP90AB1, HSP90B1, HSPA1A, HSPA1B, HSPA1L, HSPA5, HSPA6, HSPA8, HSPB1, HSPD1, HSPE1, HSPH1, ICAM3, IDH2, IER2, IER3, IER5, IFRD1, IGLL5, IKZF1, IL2RG, IL6R, INSIG1, INTS6, IRF1, IRF4, ISCU, ISG20, ITM2B, ITM2C, JCHAIN, JMJD1C, JMY, JSRP1, JTB, JUN, JUNB, JUND, KANSL1, KDELR1, KDELR2, KDM5A, KLF2, KLF3, KLF6, KMT2E, KRT10, KRTCAP2, KTN1, LAPTM5, LARP1B, LGALS1, LMAN1, LMAN2, LMBR1L, LMF1, LMNA, LRPAP1, LRRK2, LUC7L3, LY9, MAGOH, MANF, MAP1LC3B, MAP2K3, MARCHF6, MARCKS, MBD2, MCL1, MDM2, MEF2C, MGP, MIDN, MIF, MKNK2, MORF4L1, MRPL18, MRPS6, MTDH, MXD1, MYDGF, MYL6, MYO5A, MZB1, MZT2B, N4BP2L2, NABP1, NACA, NAMPT, NAP1L1, NCOA3, NDUFA1, NDUFA3, NDUFB11, NDUFB4, NEMF, NEU1, NFKB1, NFKBIA, NKTR, NOP53, NOP58, NPC2, NPM1, NR2C1, NR4A1, NR4A2, NSA2, NSD3, NUCB2, NUCLEOLIN, NUDC, NUFIP2, OAZ1, ODC1, OGT, OS9, OST4, OSTC, OTUD1, P2RX1, P4HB, PABPC1, PABPC4, PARK7, PCBP2, PDE4B, PDIA3, PDIA4, PDIA6, PEBP1, PELI1, PFDN5, PFN1, PGM3, PHACTR1, PHPT1, PIK3R1, PIM2, PIM3, PLAUR, PLCG2, PLK3, PLPP5, PNISR, PNP, PNRC1, POLR2L, POU2AF1, PPDPF, PPIA, PPIB, PPP1R10, PPP1R15A, PPP1R15B, PPP1R2, PRDM1, PRDM2, PRDX1, PRDX2, PRDX4, PRDX5, PRELID1, PRP4K, PRRC2C, PSAP, PSMA7, PSMB1, PSME1, PTCH2, PTGES3, PTMA, PTPN1, RAB11FIP1, RAB30, RABAC1, RACK1, RALGPS2, RAP1B, RAPGEF1, RBM23, RBM25, RBM3, RBM33, RBM39, RBM5, RBM6, RECQL, REEP5, REL, RELB, REX1BD, RGCC, RGS1, RGS2, RHOA, RHOB, RHOH, RIF1, RNASET2, ROMO1, RPL10, RPL10A, RPL11, RPL12, RPL13, RPL13A, RPL14, RPL15, RPL17, RPL18, RPL18A, RPL19, RPL21, RPL22, RPL22L1, RPL23, RPL23A, RPL24, RPL26, RPL27, RPL27A, RPL28, RPL29, RPL3, RPL30, RPL31, RPL32, RPL34, RPL35, RPL35A, RPL36, RPL36A, RPL36AL, RPL37, RPL37A, RPL38, RPL39, RPL4, RPL41, RPL5, RPL6, RPL7, RPL7A, RPL8, RPL9, RPLP0, RPLP1, RPLP2, RPN2, RPS10, RPS11, RPS12, RPS13, RPS14, RPS15, RPS15A, RPS16, RPS17, RPS18, RPS19, RPS2, RPS20, RPS21, RPS23, RPS24, RPS25, RPS26, RPS27, RPS27A, RPS27L, RPS28, RPS29, RPS3, RPS3A, RPS4X, RPS5, RPS6, RPS7, RPS8, RPS9, RPSA, RRAD, RRBP1, RSRC2, RSRP1, S100A4, S100A6, SAFB2, SAMSN1, SAP18, SAR1B, SARAF, SAT1, SDC1, SDF2L1, SDR42E2, SEC11C, SEC14L1, SEC31A, SEC61A1, SEC61B, SEC61G, SEC62, SEL1L, SEL1L3, SELENOK, SELENOM, SELENOS, SELENOT, SEMA4A, SERBP1, SERF2, SERP1, SERPINB9, SERPINH1, SERTAD1, SET, SF3B1, SFPQ, SKP1, SLAMF7, SLC17A9, SLC25A3, SLC25A6, SLC35E1, SLC38A2, SLC3A2, SLC44A1, SLC5A3, SMAP2, SMCHD1, SMDT1, SNU13, SOCS3, SOD1, SON, SPAG4, SPAG9, SPCS1, SPCS2, SPCS3, SPPL2B, SQSTM1, SREK1, SRGN, SRP14, SRP19, SRPRA, SRRM2, SRSF11, SRSF2, SRSF3, SRSF5, SRSF7, SRSF9, SSR2, SSR3, SSR4, ST13, ST6GAL1, ST8SIA4, STAG2, STAP1, STIP1, STK4, SUB1, SYAP1, SYNE2, SYTL3, TAF1D, TAGAP, TANK, TAPBP, TASL, TCEA1, TCF25, TCF4, TCP1, TENT5C, TGFB1, TIMP1, TMA7, TMBIM6, TMED10, TMED2, TMED9, TMEM156, TMEM208, TMEM258, TMEM59, TMF1, TMSB10, TMSB4X, TNFAIP3, TNFRSF13B, TNFRSF18, TOMM7, TOP1, TOR3A, TP53INP1, TPD52, TPI1, TPM3, TPM4, TPT1, TRA2A, TRA2B, TRAM1, TRIB1, TRMT112, TSC22D3, TSPYL2, TTC3, TTR, TUBA1B, TUBA4A, TUBB2A, TUBB4B, TXN, TXNDC11, TXNIP, TYMP, UAP1, UBA52, UBALD2, UBB, UBC, UBE2B, UBE2D3, UBE2H, UBE2J1, UBE2S, UBL5, UBXN4, UFM1, UPF2, UQCR11, UQCRB, UQCRH, UQCRQ, USP16, USP48, USP8, VAPA, VIM, VMP1, VOPP1, WARS1, WDR74, WSB1, XBP1, XRRA1, YBX1, YPEL5, YWHAE, YWHAZ, ZBTB10, ZBTB20, ZFAND2A, ZFP36, ZFP36L1, ZFP36L2, ZMYND8, ZNF165, ZNF331, ZNF555, ZRANB2

Column: si_table_6_ddac043.xlsx-choriocapillaris-gene
Caption: (n = 10) and neovascular AMD (n = 2) donors across all cell populations (**Supplementary Material, Table S6**)  Click here for additional data file
Genes (1766): A2M, AAK1, ABCB1, ABCG2, ABHD17A, ABHD2, ABHD5, ABI2, ACAP2, ACIN1, ACKR1, ACKR3, ACSL3, ACSL4, ACTB, ACTG1, ACTN1, ACTN4, ACTR2, ACTR3, ACVRL1, ADAM10, ADAM15, ADAMTS1, ADAMTS9, ADAR, ADCY4, ADD1, ADGRF5, ADGRG1, ADGRG6, ADGRL2, ADGRL4, ADIPOR2, ADIRF, ADM, AFAP1, AFDN, AFF1, AFF4, AGO3, AHI1, AHNAK, AKAP12, AKAP13, AKAP9, AKT3, ALCAM, ALDH2, ALPL, AMD1, ANAPC16, ANGPTL4, ANKH, ANKRD10, ANKRD11, ANKRD12, ANKRD17, ANKRD37, ANKRD50, ANP32B, ANP32E, ANXA11, ANXA2, ANXA5, ANXA7, AP2B1, AP2M1, APBB2, APLP2, APOL1, APOL6, APOLD1, APP, APPL1, ARAP3, ARF1, ARF4, ARGLU1, ARHGAP18, ARHGAP26, ARHGAP29, ARHGDIA, ARHGDIB, ARHGEF12, ARID1B, ARID4B, ARID5A, ARIH1, ARL2, ARL4A, ARL5B, ARL6IP1, ARL6IP5, ARLN, ARMCX3, ARPC1B, ARPC2, ARPC3, ARPC5, ARPP19, ARRDC3, ASAH1, ASAP1, ASH1L, ASXL1, ATF3, ATF4, ATF7IP, ATL3, ATOX1, ATP1A1, ATP1B3, ATP2A2, ATP2B4, ATP5F1A, ATP5F1B, ATP5F1C, ATP5F1D, ATP5F1E, ATP5IF1, ATP5MC2, ATP5MC3, ATP5ME, ATP5MG, ATP5MJ, ATP5MK, ATP5PD, ATP5PF, ATP5PO, ATP6AP2, ATP6V0B, ATP6V0E1, ATP6V1G1, ATP8B1, ATRAID, ATRX, B2M, B4GALT1, B4GALT5, BACH1, BAG3, BAMBI, BAZ1A, BAZ1B, BAZ2A, BAZ2B, BBLN, BBX, BCAM, BCAP29, BCAP31, BCL2L1, BCL3, BCLAF1, BDP1, BEX3, BEX4, BEX5, BHLHE40, BIRC3, BIRC6, BLTP1, BMPR2, BNIP2, BNIP3L, BOD1L1, BPTF, BRAF, BRD10, BRD2, BRD4, BRI3, BRK1, BRWD1, BSG, BST2, BTBD7, BTF3, BTG1, BTG2, BTNL9, BZW1, C11orf58, C11orf96, C12orf57, C19orf53, C5orf24, C6orf62, CA2, CA4, CALCOCO2, CALCRL, CALD1, CALM1, CALM2, CALR, CALU, CAMSAP2, CAMTA1, CANX, CAP1, CAPN2, CAPNS1, CAPZA2, CAPZB, CARD8, CARHSP1, CASKIN2, CAST, CAV1, CAV2, CAVIN1, CAVIN2, CBX3, CCAR1, CCDC186, CCDC47, CCDC50, CCDC68, CCDC71L, CCDC85B, CCDC88A, CCL14, CCL2, CCL23, CCM2L, CCN1, CCN2, CCND1, CCNI, CCNL1, CCNL2, CCNY, CCSER2, CD14, CD151, CD200, CD226, CD34, CD46, CD52, CD55, CD59, CD63, CD74, CD81, CD9, CD93, CD99, CDC37, CDC42, CDC42BPA, CDC42BPB, CDC42EP4, CDC50A, CDH5, CDK13, CDK17, CDKN1A, CDKN1B, CDKN1C, CDV3, CEBPB, CEBPD, CEBPZ, CELF1, CEMIP2, CEP350, CERT1, CETP, CFDP1, CFH, CFL1, CFLAR, CGGBP1, CHCHD2, CHD1, CHD2, CHD4, CHD9, CHMP2A, CHMP3, CHMP5, CHST15, CHSY1, CHURC1, CIRBP, CLDN5, CLEC14A, CLEC2B, CLEC3B, CLIC1, CLIC2, CLIC4, CLIP1, CLK1, CLSTN1, CLTA, CLTC, CLU, CMIP, CMPK1, CNBP, CNN3, CNOT2, CNOT6L, CNOT8, COL18A1, COL4A1, COL4A2, COL8A1, COMMD6, COPS9, COTL1, COX17, COX4I1, COX5B, COX6A1, COX6B1, COX6C, COX7A1, COX7A2, COX7B, COX7C, COX8A, COXFA4, CP, CPD, CPE, CPEB4, CPNE3, CPQ, CPT1A, CREBRF, CRHBP, CRIM1, CRIP2, CRK, CRYBG3, CSDE1, CSNK1A1, CSNK1E, CSRNP1, CSRP1, CSRP2, CST3, CSTB, CTNNA1, CTNNAL1, CTNNB1, CTNND1, CTSB, CTSC, CTSD, CTSH, CTSL, CTSO, CTTN, CTTNBP2NL, CUL3, CWF19L2, CX3CL1, CXCL1, CXCL12, CXCL2, CXCL3, CXCL8, CYB5A, CYB5R3, CYBA, CYCS, CYP1B1, CYP26B1, CYP4B1, CYTH1, CYYR1, DAB2, DAD1, DAZAP2, DBI, DDHD1, DDIT3, DDIT4, DDX17, DDX18, DDX21, DDX24, DDX3X, DDX46, DDX5, DDX6, DEK, DELE1, DEPP1, DGKE, DGKH, DHRS7, DHX36, DIPK2B, DLC1, DLG1, DLL1, DNAJA1, DNAJB1, DNAJB14, DNAJB4, DNAJB6, DNAJB9, DNAJC1, DNAJC10, DNAJC15, DNAJC3, DNAJC8, DNASE1L3, DNMT1, DOCK6, DOCK9, DPYSL2, DRD4, DST, DSTN, DUSP1, DUSP23, DUSP5, DUSP6, DUT, DYNC1H1, DYNC1I2, DYNC1LI2, DYNC2I1, DYNLL1, DYNLRB1, DYSF, ECE1, ECHDC2, ECSCR, EDF1, EDNRB, EEA1, EEF1A1, EEF1B2, EEF1D, EEF2, EFCAB14, EFEMP1, EFNA1, EFNB1, EFNB2, EGFL7, EGR1, EHD4, EID1, EIF1, EIF1AX, EIF1B, EIF2AK2, EIF2S2, EIF3A, EIF3E, EIF3F, EIF3G, EIF3H, EIF3I, EIF3J, EIF3K, EIF4A2, EIF4A3, EIF4B, EIF4G1, EIF4G2, EIF4G3, EIF4H, EIF5, EIF5A, EIF5B, ELF1, ELF2, ELK3, ELK4, ELOB, ELOC, EMCN, EML1, EMP1, EMP2, EMP3, ENDOD1, ENG, ENO1, ENSA, ENTPD1, ENY2, EPAS1, EPB41L2, EPB41L4A, EPC1, EPHB4, EPHX1, EPS8, ERAP2, ERBIN, ERG, ERH, ERLEC1, ERO1A, ESAM, ESYT2, ETS1, ETS2, EVA1B, EWSR1, EXOC3L2, EZR, F8, FAM120A, FAM133B, FAM177A1, FAM241A, FAM3C, FAU, FCGRT, FCHO2, FDPS, FERMT2, FEZ2, FGFR1, FGFR1OP2, FIS1, FKBP1A, FKBP2, FKBP5, FKBP9, FLI1, FLNB, FLOT1, FLRT2, FLT1, FLT4, FLVCR2, FMO2, FNBP4, FNDC3A, FNIP2, FOS, FOSB, FOSL2, FOXC1, FOXF2, FOXN3, FOXO1, FOXO3, FOXP1, FRY, FRYL, FSCN1, FTH1, FTL, FUS, FXR1, FXYD5, FXYD6, FYN, FZD4, G3BP1, G3BP2, GABARAPL1, GABARAPL2, GADD45A, GADD45B, GAPDH, GARRE1, GAS6, GASK1B, GATAD1, GBP4, GCC2, GGNBP2, GGT5, GHITM, GIMAP1, GIMAP4, GIMAP7, GIMAP8, GINM1, GJA1, GLG1, GLS, GLUL, GMFG, GNA11, GNAI2, GNAI3, GNAQ, GNAS, GNB1, GNB2, GNB4, GNG11, GNG5, GNS, GOLGA4, GOLGB1, GOLIM4, GOLM1, GPBP1, GPX4, GRB10, GRINA, GRN, GSE1, GSN, GSTO1, GSTP1, GTF2I, GUK1, GYPC, H1-10, H2AZ1, H2AZ2, H3-3A, H3-3B, H4C3, HACD3, HADHA, HADHB, HAPSTR1, HBEGF, HBP1, HDAC7, HDGFL3, HDLBP, HECTD1, HEG1, HERPUD1, HES1, HEXIM1, HIC1, HIF3A, HINT1, HIPK2, HIPK3, HLA-A, HLA-B, HLA-C, HLA-DMA, HLA-DPA1, HLA-DPB1, HLA-DQA1, HLA-DQB1, HLA-DRA, HLA-DRB1, HLA-DRB5, HLA-E, HLA-F, HMBOX1, HMGB1, HMGB2, HMGN1, HMGN2, HMGN3, HNRNPA0, HNRNPA1, HNRNPA2B1, HNRNPA3, HNRNPAB, HNRNPC, HNRNPD, HNRNPDL, HNRNPF, HNRNPH1, HNRNPH3, HNRNPK, HNRNPM, HNRNPR, HNRNPU, HOOK3, HP1BP3, HPCAL1, HSBP1, HSD17B12, HSP90AA1, HSP90AB1, HSP90B1, HSPA12B, HSPA1A, HSPA1B, HSPA5, HSPA8, HSPB1, HSPD1, HSPE1, HSPG2, HSPH1, HTRA1, HYAL2, ICAM1, ICAM2, ICAM4, ID1, ID2, ID3, IDI1, IER2, IER3, IER5, IER5L, IFI16, IFI27, IFI44L, IFI6, IFITM1, IFITM2, IFITM3, IFNAR1, IFNGR1, IFRD1, IGFBP4, IGFBP5, IGFBP6, IGFBP7, IHH, IK, IL13RA1, IL33R, IL4R, IL6ST, IL7R, INSIG1, INSR, INTS6, IQGAP1, IRAK3, IRF1, IRF2BP2, ISCU, ISG15, IST1, ITGA1, ITGA10, ITGA5, ITGA6, ITGB1, ITGB4, ITIH5, ITM2A, ITM2B, ITPR2, ITPRID2, ITPRIP, ITSN2, IVNS1ABP, JAG1, JAK1, JAM2, JCAD, JMJD1C, JUN, JUNB, JUND, KANK3, KANSL1, KAT6A, KBTBD2, KCTD12, KDELR1, KDELR2, KDM5A, KDM6B, KDR, KDSR, KHDRBS1, KIDINS220, KIF5B, KLF10, KLF2, KLF4, KLF6, KLF7, KLF9, KLHL24, KMT2A, KMT2C, KMT2E, KPNA4, KPNB1, KRAS, KRT10, KRT19, KRTCAP2, KTN1, LAMA5, LAMB2, LAMP1, LAMP2, LAMTOR4, LAMTOR5, LAP3, LAPTM4A, LARS1, LBH, LDB2, LDHA, LDLR, LEPR, LEPROT, LGALS1, LGALS3, LHFPL6, LIFR, LIMA1, LIMCH1, LIMS1, LIMS2, LITAF, LMAN1, LMAN2, LMNA, LMO2, LMO4, LPAR6, LPP, LRATD1, LRG1, LRP11, LRP5, LRPAP1, LRRC32, LRRC8A, LRRFIP1, LTBP3, LUC7L3, LUZP1, LY6E, LYST, MACF1, MACROH2A1, MAF, MAFF, MAGI1, MAGT1, MAN1A1, MAP1LC3B, MAP3K11, MAP4, MAP4K4, MARCHF6, MARCHF7, MARCKS, MARCKSL1, MAST4, MAT2A, MBD2, MBNL1, MBNL2, MCAM, MCF2L, MCL1, MDM2, MECP2, MED13, MED13L, MEF2A, MEF2C, MESD, METAP2, METRNL, MGAT1, MGAT4A, MGP, MGST2, MGST3, MIDEAS, MIDN, MIER1, MIF, MINDY2, MKLN1, MKNK2, MLKL, MLLT6, MMRN1, MMRN2, MOB1A, MORF4L1, MORF4L2, MPHOSPH8, MPZL2, MRFAP1, MRPL33, MRTFB, MSI2, MSN, MT-ATP6, MT-ATP8, MT-CO1, MT-CO2, MT-CO3, MT-CYB, MT-ND1, MT-ND2, MT-ND3, MT-ND4, MT-ND4L, MT-ND5, MT-ND6, MT1X, MT2A, MTCH1, MTDH, MTPN, MTSS1, MTUS1, MXD4, MYCBP2, MYCT1, MYH9, MYL12A, MYL12B, MYL6, MYLIP, MYO10, MYO6, MZT2B, N4BP2L2, NAA10, NAA38, NACA, NAMPT, NAP1L1, NASP, NBDY, NCKAP1, NCOA1, NCOA3, NCOA7, NCOR1, NDFIP1, NDRG1, NDUFA1, NDUFA11, NDUFA12, NDUFA2, NDUFA3, NDUFA8, NDUFB1, NDUFB10, NDUFB2, NDUFB4, NDUFB8, NDUFC1, NDUFC2, NDUFS5, NDUFS6, NECTIN2, NEDD4, NEDD8, NEDD9, NEMF, NES, NF1, NFAT5, NFE2L1, NFE2L2, NFIA, NFIB, NFIC, NFKBIA, NFKBIZ, NHERF2, NIPBL, NKTR, NME3, NNMT, NOL7, NONO, NOP10, NOP53, NOP56, NOS3, NOSTRIN, NOTCH1, NOTCH4, NPC2, NPDC1, NPM1, NQO1, NR2F2, NR4A1, NR4A2, NRIP1, NRP1, NRP2, NSA2, NSD3, NSRP1, NUAK1, NUB1, NUCB1, NUCB2, NUCKS1, NUCLEOLIN, NUDT3, NUDT4, NUFIP2, NUMA1, NUMB, OAZ1, OCIAD1, ODF2L, OGA, OS9, OSMR, OST4, P2RY1, P4HB, PA2G4, PABPC1, PAFAH1B1, PAIP2, PAK2, PAM, PAPOLA, PARK7, PARP14, PAXX, PBX1, PCBP1, PCBP2, PCDH1, PCDH10, PCDH12, PCDH17, PCF11, PCGF2, PCM1, PCMTD1, PCNP, PDCD4, PDCD6IP, PDE2A, PDE4B, PDE8A, PDIA3, PDIA5, PDIA6, PDK4, PDLIM1, PDLIM5, PDS5B, PEA15, PEBP1, PECAM1, PELI1, PER1, PFDN2, PFDN5, PFN1, PGK1, PGRMC1, PHACTR2, PHACTR4, PHC2, PHF20L1, PHF3, PHIP, PHKB, PIAS1, PICALM, PIEZO1, PIK3C2A, PIK3R1, PIK3R3, PIM3, PINK1, PITPNB, PJA2, PKHD1L1, PKM, PKN1, PKN2, PKP4, PLAAT3, PLAT, PLCG2, PLEKHA1, PLIN2, PLK2, PLK3, PLPP1, PLPP3, PLS3, PLSCR1, PLSCR4, PLVAP, PLXNA2, PLXND1, PMAIP1, PMP22, PNISR, PNN, PNP, PNPLA2, PNRC1, PNRC2, PODXL, POGZ, POLK, POLR2A, POLR2L, POMP, PON2, PPA1, PPDPF, PPFIBP1, PPIA, PPIB, PPIG, PPP1CB, PPP1R10, PPP1R12A, PPP1R15A, PPP2CB, PPP2R5E, PRCP, PRDM1, PRDX1, PRDX2, PRDX5, PRDX6, PREX1, PREX2, PRKAR1A, PRKAR2A, PRKCH, PRKD3, PRKDC, PRMT1, PROCR, PRP4K, PRPF38B, PRPF40A, PRRC2C, PRSS23, PRX, PRXL2A, PSAP, PSIP1, PSMA1, PSMA3, PSMA7, PSMB1, PSMB3, PSMB4, PSMB8, PSMB9, PSME1, PSME2, PTBP1, PTBP3, PTGDS, PTGES3, PTGS2, PTMA, PTMS, PTP4A2, PTPN1, PTPN12, PTPRA, PTPRB, PTPRG, PTPRM, PTTG1IP, PUM1, PUM2, PURA, PURB, PXN, QKI, RAB11A, RAB13, RAB14, RAB1A, RAB21, RAB2A, RAB5A, RAB5C, RAB7A, RABAC1, RAC1, RACK1, RAD21, RAD23A, RALGAPA1, RAMP2, RAMP3, RAN, RANBP2, RAP1A, RAP1B, RAPGEF1, RAPGEF2, RAPGEF3, RAPGEF5, RAPH1, RASAL2, RASIP1, RB1CC1, RBBP6, RBM17, RBM25, RBM26, RBM3, RBM39, RBM5, RBM6, RBM8A, RBMS1, RBMS2, RBMS3, RBMX, RBP7, RBX1, RCN2, RDH10, RDX, REEP3, REEP5, REL, RERE, RESF1, REV3L, RFC1, RGCC, RGL2, RHEB, RHOA, RHOB, RHOC, RIF1, RILPL2, RIOK3, RIPOR1, RNASE1, RND1, RND3, RNF13, RNF144B, RNF145, RNF19A, RNF213, RO60, ROBO4, ROCK1, ROCK2, ROMO1, RPGR, RPL10, RPL10A, RPL11, RPL12, RPL13, RPL13A, RPL14, RPL15, RPL17, RPL18, RPL18A, RPL19, RPL21, RPL22, RPL23, RPL23A, RPL24, RPL26, RPL27, RPL27A, RPL28, RPL29, RPL3, RPL30, RPL31, RPL32, RPL34, RPL35, RPL35A, RPL36, RPL36A, RPL36AL, RPL37, RPL37A, RPL38, RPL39, RPL4, RPL41, RPL5, RPL6, RPL7, RPL7A, RPL8, RPL9, RPLP0, RPLP1, RPLP2, RPN1, RPN2, RPS10, RPS11, RPS12, RPS13, RPS14, RPS15, RPS15A, RPS16, RPS17, RPS18, RPS19, RPS2, RPS20, RPS21, RPS23, RPS24, RPS25, RPS26, RPS27, RPS27A, RPS27L, RPS28, RPS29, RPS3, RPS3A, RPS4X, RPS5, RPS6, RPS6KA3, RPS7, RPS8, RPS9, RPSA, RRAS, RRBP1, RSF1, RSRC2, RSRP1, RTF1, RTN4, RTRAF, RUNX1T1, RWDD1, RYBP, S100A10, S100A11, S100A13, S100A16, S100A6, S1PR1, SAP18, SAR1A, SARAF, SASH1, SAT1, SAV1, SBDS, SCAF11, SCARB2, SCARF1, SCN1B, SCP2, SCT, SDCBP, SEC11A, SEC14L1, SEC31A, SEC61B, SEC61G, SEC62, SEC63, SECISBP2L, SELE, SELENOF, SELENOH, SELENOK, SELENOM, SELENOP, SELENOS, SELENOW, SELP, SEM1, SEMA3A, SEMA3F, SEMA6A, SEMA6B, SENP6, SEPTIN10, SEPTIN6, SEPTIN7, SEPTIN9, SERBP1, SERF2, SERINC1, SERINC3, SERP1, SERPINB1, SERPINB6, SERPINH1, SERTAD1, SET, SETD2, SETD5, SETX, SF1, SF3B1, SF3B2, SF3B6, SFPQ, SGK1, SH3BGRL, SH3BGRL2, SH3BGRL3, SH3BP5, SH3GLB1, SHANK3, SHC1, SHC2, SHE, SHPRH, SHROOM1, SHROOM4, SIVA1, SIX3, SKI, SKIL, SKP1, SLC12A2, SLC14A1, SLC20A1, SLC25A3, SLC25A37, SLC25A5, SLC25A6, SLC2A1, SLC2A3, SLC38A2, SLC3A2, SLC44A1, SLC44A2, SLC6A6, SLCO2A1, SLFN11, SLFN5, SLK, SLTM, SMAD2, SMAD5, SMAD6, SMAD7, SMARCA2, SMARCA5, SMC6, SMCHD1, SMG1, SMTN, SNAI1, SNCG, SNRK, SNRNP70, SNRPB, SNRPD2, SNRPF, SNRPG, SNTB2, SNU13, SNX3, SNX6, SOCS2, SOCS3, SOD1, SOD2, SON, SORBS2, SOS1, SOX18, SOX4, SOX7, SP100, SPAG9, SPARC, SPARCL1, SPART, SPCS1, SPCS2, SPCS3, SPEN, SPG7, SPNS2, SPPL2A, SPRY4, SPTAN1, SPTBN1, SQSTM1, SREK1, SRGN, SRI, SRP14, SRP9, SRPK2, SRPX, SRRM1, SRRM2, SRSF10, SRSF11, SRSF2, SRSF3, SRSF4, SRSF5, SRSF7, SRSF9, SSB, SSR1, SSR2, SSR3, SSR4, ST13, ST3GAL1, ST6GALNAC3, STAG2, STARD8, STAT3, STAU1, STC1, STIM2, STING1, STOM, STX12, SUB1, SULF2, SULT1B1, SUMO1, SUMO2, SUN1, SUZ12, SWAP70, SYF2, SYNCRIP, SYNE1, SYNE2, SYNGR2, SYNPO, SYPL1, TACC1, TAF1D, TAF7, TAGLN2, TAMALIN, TAOK1, TAP1, TAP2, TAPBP, TAX1BP1, TBC1D15, TBCA, TBL1XR1, TCEA1, TCEAL4, TCEAL9, TCF25, TCF4, TCIM, TCN2, TCP1, TEK, TERF2IP, TFPI, TGFB1, TGFBR2, TGFBR3, TGM2, TGOLN2, THBD, THOC2, THRAP3, TIA1, TIAL1, TIE1, TIMP1, TIMP2, TIMP3, TINAGL1, TJP1, TLE5, TLN1, TLR4, TM4SF1, TM4SF18, TM9SF2, TM9SF3, TMA7, TMBIM4, TMBIM6, TMCO1, TMED10, TMED9, TMEM109, TMEM123, TMEM14C, TMEM150C, TMEM165, TMEM204, TMEM219, TMEM230, TMEM245, TMEM258, TMEM259, TMEM47, TMEM50A, TMEM59, TMEM88, TMOD3, TMSB10, TMSB4X, TMT1A, TNFAIP2, TNFAIP3, TNFRSF10D, TNFRSF1A, TNFSF10, TNPO1, TNRC6A, TNRC6B, TNS1, TNS2, TOB1, TOMM20, TOMM7, TOP1, TPI1, TPM1, TPM3, TPM4, TPR, TPST2, TPT1, TRA2A, TRA2B, TRAM1, TRIB1, TRIM38, TRIM44, TRIM56, TRIOBP, TRIP11, TRIP12, TRIR, TRMT112, TSC22D1, TSC22D2, TSC22D3, TSPAN12, TSPAN14, TSPAN18, TSPAN4, TSPO, TTC3, TUBA1B, TUBB, TUBB4B, TUT4, TXN, TXNIP, TYMP, U2SURP, UACA, UBA52, UBB, UBC, UBE2B, UBE2D3, UBE2G2, UBE2H, UBE2J1, UBE2S, UBL3, UBL5, UBR5, UBXN1, UBXN4, UFM1, UGCG, UPF2, UPF3A, UPP1, UQCR11, UQCRB, UQCRH, UQCRQ, USP34, USP53, USP8, UTRN, VAMP2, VAMP5, VAMP8, VAPA, VAT1, VCAM1, VCP, VGLL4, VIM, VMP1, VPS13C, VPS28, VSIR, VWA1, VWF, WAC, WARS1, WASF2, WDR83OS, WNK1, WSB1, WTAP, WWTR1, XAF1, XBP1, XIAP, XRCC5, XRCC6, XRN1, YBX1, YBX3, YES1, YME1L1, YPEL5, YTHDC1, YWHAB, YWHAE, YWHAG, YWHAH, YWHAQ, YWHAZ, YY1, ZBTB16, ZBTB20, ZBTB38, ZBTB7A, ZC3H13, ZC3H15, ZC3HAV1, ZEB1, ZFAND5, ZFC3H1, ZFHX3, ZFP36, ZFP36L1, ZFP36L2, ZKSCAN1, ZMAT3, ZMIZ1, ZNF207, ZNF292, ZNF451, ZNF503, ZNF638, ZNF644, ZNHIT1, ZRANB2
